Gene lists read by software from the paper's tables and supplementary files (Rummagene). Names were converted to human gene symbols, whatever the organism studied; row order is not kept.

Genes (359): BRAF FLT4 NEK3 ROS1 TNIK MERTK RAF1 HIPK2 SRMS FGFR2 ULK3 CDKL1 MAP3K6 PDPK1 PLK1 PIP5K1C CAMK1D HIPK4 RPS6KB1 INSR MARK1 CDK15 TNK1 MAP3K5 DCLK2 TEK PIM2 RET ACVR2A PRKG1 NEK9 PKN2 OSR1 PIP4K2B WNK4 CDK9 RIPK4 GRK2 EPHA1 MAPK9 SLK CAMK2G MAPKAPK5 CAMKK2 EPHA7 MAP3K9 NEK5 PRKCE CHEK1 CDK2 STK3 LCK WNK3 ERN1 STK24 ABL2 MAP3K3 LRRK2 PRKX NEK11 STK16 NTRK2 PAK1 PIP5K1A LIMK1 PKMYT1 MAP3K11 AURKC CSF1R HIPK1 SGK3 SRPK3 CLK1 PRKCH STK39 CAMK1 MAP3K10 PIM1 BMP2K CAMKK1 ACVR1B STK25 NEK2 IKBKB EIF2AK2 MAP2K6 STK11 PIP4K2C STK26 COQ8B TLK2 ALK EIF2AK1 CILK1 EPHB4 CAMK2D NIM1K ROCK2 MET PIK3CD FGFR4 MYLK TEC SRC EPHA6 SIK2 CDK8 PLK4 MAP4K4 TGFBR2 ZAP70 PRKD1 NEK7 LATS2 STK32A MAP2K7 MAP3K2 EPHB3 CDC42BPG STK36 EPHA8 ACVRL1 MKNK2 TSSK1B MAP3K4 MST1 HASPIN FGFR3 LYN RIPK1 CAMK2A AURKB WEE1 PIK3C2B MAP4K2 AKT3 CSNK1E IRAK1 MAP4K3 BRSK2 MARK2 INSRR SNRK RIPK2 BMPR2 GRK4 TESK1 PRKD2 CSK CDC42BPB CSNK2A2 HUNK NUAK2 CDK4 MYO3B CAMK1G IGF1R SYK GRK3 MAPK10 IRAK3 ULK2 CASK NTRK3 MAP3K20 MAPK15 GAK PRKG2 MYLK2 EGFR CDK7 AURKA PIK3CG TBK1 MAP2K2 SIK3 FGR EPHA2 CDKL5 MAPK1 PIK3CB KIT CSNK1A1 BMPR1B TNNI3K DSTYK AKT2 CSNK1A1L CAMK2B PTK6 BTK WNK1 PTK2 CDKL2 NEK6 ERBB2 PAK4 DDR1 MAP2K3 MAPK7 MAP3K15 GRK1 GRK7 COQ8A NTRK1 RIOK1 MAST1 MAP2K1 ULK1 RIOK3 PRKCD AXL IKBKE CDK17 MYLK4 SRPK2 NLK LIMK2 STK10 DYRK1A BRSK1 MATK DDR2 SBK1 MUSK SGK2 FES KDR MARK3 CHEK2 CLK2 EPHA4 MAP3K13 STK38L HCK SGK1 PIK3C3 CDK3 MAP3K19 EPHB2 TNK2 DAPK3 TAOK2 LTK FLT1 DCLK3 CLK4 ERBB4 TAOK3 DMPK MAP4K5 CDK14 FER NEK4 FYN EPHB6 LATS1 NEK10 STK32C BLK CDK18 WNK2 CSNK2A1 FRK VRK2 CSNK1G1 ERBB3 PHKG1 PDGFRB MYO3A MELK TXK DAPK1 CDC42BPA DYRK1B BMX ANKK1 MAK DCLK1 MAP2K5 STK33 DYRK2 MST1R CDK13 NEK1 EPHA3 PRKCI CSNK1G2 CDK11B CDK11A EPHB1 TYRO3 CSNK1D CAMK4 HIPK3 PRKD3 MAP3K1 MAP4K1 MARK4 TSSK3 GSK3A CDKL3 AKT1 ITK EPHA5 PKN1 PLK3 PDGFRA PIK3C2G MTOR TRPM6 GSK3B TAOK1 STK35 ACVR2B BMPR1A STK17B CHUK PAK2 SRPK1 CSNK1G3 CIT TIE1 PLK2 TTK ROCK1 TGFBR1 DAPK2 PHKG2 ACVR1 PAK3 CLK3 AAK1 PRKCQ PIKFYVE PI4KB PIM3 BUB1 MKNK1 MAPK8 FGFR1 MAP2K4 WEE2 CDK16 STK17A NUAK1 STK32B CDK5 IRAK4 PAK5 TLK1 PAK6 FLT3 PIK3CA MAPKAPK2 RIOK2 MINK1 MAPK3 PTK2B
Column: 41392_2020_309_MOESM2_ESM.xlsx-Supplementary_Table_S2-DiscoveRx_Gene_Symbol
Caption: a target-engagement assay using the biotinylated analog of compd. 85, i.e., CHMFL-BTK-85B (Supplementary Fig. **S2**)  Supplementary Table S2

Paper: PMC7490411
